Paper: PMC4736697
Gene lists read by software from the paper's tables and supplementary files (Rummagene). Names were converted to human gene symbols, whatever the organism studied; row order is not kept.

Column: 13071_2016_Article_1338.nxml--Abbreviation
Caption: nearby cities, Swansea in south Wales (a known endemic hotspot for A. vasorum) (Fig. **1**)  Locations sampled in Swansea in autumn 2012UPCPWCWTSCLPGHPG
Genes (5): CP ERMAP JUP OCA2 UPP1
